Gene lists read by software from the paper's tables and supplementary files (Rummagene). Names were converted to human gene symbols, whatever the organism studied; row order is not kept.

Genes (6): TBC1D5, CCDC93, FKBP15, GTF3A, CCDC22, SNX27
Column: main.nxml--WASH_complex_strumpellin_retromer_interacting_protein
Caption: containing 53 and strumpellin, along with a number of accessory proteins (Fig. 1 and **Table 1**)  Proteins reported as interacting with the WASH complex or strumpellinAP2Capping protein (CP) Zα and βCoiled-coil domain containing 53 (CCDC53)Dynamin 2TubulinFKBP15TBC1D5Valosin-containing protein (VCP)SNX27CCDC22CCDC93

Paper: PMC3714738
